Source: Rummagene, which extracts columns of genes from supplementary tables. Genes are given as human symbols even where the study used another organism, and not in the table's order.

Genes (63): NR2F1 NR2F2 CA5B MCMDC2 TMEM161B MYH15 HMGN3 TOPORS RPS6KA2 ATP2A1 ANKRD55 PTP4A3 CALM3 ZFP64 TUBB6 EBF3 ALDH1L2 BTG1 MYH13 KCNT1 MAF ZFHX3 DNM1 CALM1 MYH7 MMADHC DNM3 KIF21A CA5A EPHB1 EBF2 INSIG1 KCNT2 EPHB2 ATP2A3 PTP4A1 ATP2A2 ZNF217 ALDH1L1 SHANK2 IL17B TUBB2B RPS6KA1 EBF4 TUBB KAZN NTRK3 ARNT2 IL7 EBF1 MEIS2 CALM2 KATNAL1 PMEPA1 IRF8 CALML3 NTRK2 LRATD2 MYH8 PTP4A2 TUBB4B TGFB2 RUNX3
Column: 12864_2018_5037_MOESM20_ESM.xlsx-test-Gene_Name
Caption: 113 human lncRNAs. These lncRNAs are listed with their associated genes in Additional file **20**  Conserved LncRNAs. The 39 groups of orthologous genes across all five species are listed with the associated lncRNAs. Human and mouse lncRNA IDs are NCBI transcript IDs. (XLSX 21 kb)

Paper: PMC6145346
